Paper: PMC12731437
Gene lists read by software from the paper's tables and supplementary files (Rummagene). Names were converted to human gene symbols, whatever the organism studied; row order is not kept.

Column: cimb-47-01014.nxml-Table_1-Gene
Genes (12): ACACA, PDK4, CENPF, SLC2A4, SREBF1, TOP2A, PDK1, KIF15, BUB1, FASN, SLC2A1, HK2
